Source: Rummagene, which extracts columns of genes from supplementary tables. Genes are given as human symbols even where the study used another organism, and not in the table's order.

Genes (5): SP2, SP3, SP5, SP7, SP9
Column: mh-12-2026-0019-supplementary.pdf-41-Unnamed_8

Paper: PMC13744043
